Paper: PMC2861408
Source: Rummagene, which extracts columns of genes from supplementary tables. Genes are given as human symbols even where the study used another organism, and not in the table's order.

Column: JCE2009-242151.nxml--Unnamed_0
Caption: differed between Caucasians and African Americans for 31 out of the 42 SNPs analyzed (**Table 2**)  Associations between chromosome 5p SNPs and risk of NSCLC by race under a dominant modelGeneAHRRTERTSLC6A3MTRRAMACRGHRSEPP1
Genes (7): AHRR, AMACR, GHR, MTRR, SELENOP, SLC6A3, TERT
